Source: Rummagene, which extracts columns of genes from supplementary tables. Genes are given as human symbols even where the study used another organism, and not in the table's order.

Genes (20): CACNB2, DSP, KCNH2, MYLK2, KCNJ5, ANK2, SCN1B, RBM20, FLNC, KCNE1, TTN, EYA4, KCNQ1, MYBPC3, MYOM1, SOS1, MYH6, NEXN, COX15, PSEN1
Column: pone.0181840.s008.xlsx-Feuil1-Gene_refgene
Caption: KCNH2, KCNJ5, KCNQ1, MYBPC3, MYH6, MYLK2, MYOM1, NEXN, PSEN1, RBM20, SCN1B, SOS1, TTN (see **S6 Table**)  Rare cardiomyopathy variants with AGMG score.(XLSX)  Click here for additional data file

Genes (6): TNNT2, NEXN, SDHA, PKP2, ACTA1, ABCC9
Column: pone.0181840.s009.docx-0-Gene
Caption: CNV in cardiomyopathy genes were also screened (results in **S7 Table**)  List of CNVs in cardiomyopathy genes detected by the DNACopy (Bioconductor) package and frequency of exonic CNV in controls (from data of the database of genomic variants at http://dgv.tcag.ca).(DOCX)  Click here for additional data file

Paper: PMC5540585
